Paper: PMC3835935
Source: Rummagene, which extracts columns of genes from supplementary tables. Genes are given as human symbols even where the study used another organism, and not in the table's order.

Column: pone.0079874.s008.docx-0-Gene
Caption: PCR (qPCR) were designed using either qPrimerDepot [22] or Primer-BLAST [23] (Table S1 in **File S4**)  Tables S1–S5. Table S1. Primer pairs for real-time PCR analysis of expression of immunotherapy target genes. File S1. Counts of sequence reads aligned to Hg19, with annotation of differentially expressed genes. Table S2. Characteristics of patients from whom CRC xenografts were established. The last successful serial passage of a xenograft line is indicated for each parental human tumor. Bold = injected subcutaneously; Underline = injected under kidney capsule; Italics = CD133 sorted; VU = CHTN - Vanderbilt University; UW = University of Washington; M = male; F = female; Mod. = moderate; MSS = microsatellite stable; MSI = microsatellite instability; MMRD/P = mismatch repair deficient/proficient; WT = wild type; mut = mutant; † = determined from RNA-seq data; LVI = lymphovascular invasion; Ind. = indeterminate; Tx = received chemotherapy prior to resection; # cells implanted = number of cells implanted from parental human tumor; Non exp. = R2<0.5 when tumor growth data fitted to an exponential growth curve; + = successfully xenografted without failure; * = did not attempt passage; ⊗ = could not continue serial xenografts. Table S3. Characteristics of patients from whom CRC xenografts could not be established. Bold = injected subcutaneously; Underline = injected under kidney capsule; Italics = CD133 sorted; VU = CHTN - Vanderbilt University; UW = University of Washington; M = male; F = female; Mod. = moderate; MSS = microsatellite stable; MSI = microsatellite instability; MMRD/I = mismatch repair deficient/intact; WT = wild type; mut = mutant; LVI = lymphovascular invasion; Tx = received chemotherapy prior to resection; Alive >1 wk = mice injected with CRC survived longer than 1 week. Table S4. Association of tumor characteristics with engraftment. Various characteristics of CRC tumors from which bulk tumor cells were subcutaneously implanted into NSG mice were evaluated to determine whether they associated with successful engraftment or not. P-values were determined by two-tailed Fisher’s exact test. UW = University of Washington; VU = CHTN, Vanderbilt University; * = primary versus metastatic site of tumor, which includes synchronously resected primary and metastatic tumors from 3 patients; LVI = lymphovascular invasion. Table S5. Distribution of differentially expressed gene sets between mouse and human transcriptomes. Genes preferentially expressed in parental human tumors over carcinoma xenografts (PHT>CX) or in stromal xenografts over parental human tumors (SX >PHT), indicated in Figure 3C, were evaluated for whether they were expressed predominantly as mouse or human orthologues in each xenograft. Only genes with mouse and human orthologues were evaluated.(DOCX)  Click here for additional data file
Genes (28): MYCN, FAP, WT1, LCK, EPHA2, CA9, PDGFRB, CD276, EGFR, KDR, MGAT5, GAPDH, ERBB2, TEK, EPCAM, BIRC5, FOSL1, CCNB1, LGMN, SART3, MSLN, CSPG4, MUC1, RHOC, CYP1B1, RGS5, CEACAM5, TP53
